Paper: PMC5680298
Source: Rummagene, which extracts columns of genes from supplementary tables. Genes are given as human symbols even where the study used another organism, and not in the table's order.

Column: 41598_2017_Article_15360.nxml--Gene
Caption: U87MG cells (3.5 × **1**)  Primers Used for Real-Time RT-PCRCD44CD133NanogOct4BMI1SOX2NestinOLIG2GFAPSTAT3N-CadE-CadSnailSlugTwistZEB1MDM2p21BAXPUMAp53Bcl-2β-actin
Genes (13): BAX, BBC3, BCL2, BMI1, CD44, GFAP, MDM2, OLIG2, PROM1, SOX2, STAT3, TCEAL1, ZEB1
